Gene lists read by software from the paper's tables and supplementary files (Rummagene). Names were converted to human gene symbols, whatever the organism studied; row order is not kept.

Genes (34): FOXC2, MEF2D, YY2, RXRG, IRF4, HOXA10, HES5, BATF3, SCRT2, MEIS3, SOX8, ZBTB7B, RUNX2, ELK3, SP1, NFIA, TP63, PRRX1, CREB3, TFAP2B, POU3F3, PAX2, E2F1, EGR1, NEUROG2, KLF14, RFX4, FOXO1, EHF, GLI2, SOX2, HSF1, ESRRA, TBX21
Column: gkx358.nxml--Name
Caption: motifs within the first cluster, candidates with the highest DBDSim score, was on average 9**1**  Leave-one-out cross-validationEGR1GLI2KLF14SCRT2SP1YY2ZBTB7BEHFELK3E2F1HES5NEUROG2BATF3CREB3HOXA10MEIS3PRRX1POU3F3RFX4TFAP2BNFIAHSF1IRF4MEF2DPAX2SOX2SOX8FOXC2FOXO1TP63RUNX2TBX21ESRRARXRG

Paper: PMC5449588
